Gene lists read by software from the paper's tables and supplementary files (Rummagene). Names were converted to human gene symbols, whatever the organism studied; row order is not kept.

Genes (24): SP1 SOX4 SNAI2 WT1 KLF6 EGR1 SP4 RUNX1 MECP2 MAZ HMGA1 ZFY IRX6 IRF1 ZEB1 KLF16 NFIC ZFX TBPL2 ZNF32 IRX4 ZNF354C CTCFL FOXL1
Column: 41588_2025_2349_MOESM4_ESM.xlsx-Supplementary_Table_1-TF_name

Paper: PMC12695633
